Source: Rummagene, which extracts columns of genes from supplementary tables. Genes are given as human symbols even where the study used another organism, and not in the table's order.

Genes (5): C2 C3 C4A C5 C6
Column: materials-15-01707.nxml--Groups
Caption: are designed, ae, ap, and fz were analyzed in Table 2, Table 3, and **Table 4**  fz single factor testC1C2C3C4C5C6

Paper: PMC8911380
